Paper: PMC13611647
Gene lists read by software from the paper's tables and supplementary files (Rummagene). Names were converted to human gene symbols, whatever the organism studied; row order is not kept.

Column: v1.xml-Table_5-ID
Genes (10): ATP5PF F10 F11 F12 F2 F3 F5 F7 F8 F9
